Paper: PMC6380907
Gene lists read by software from the paper's tables and supplementary files (Rummagene). Names were converted to human gene symbols, whatever the organism studied; row order is not kept.

Column: v1.xml-Table_1-Disease
Genes (22): AP3B1, CD40LG, CLPB, CSF3R, CXCR4, G6PC3, GATA2, GFI1, HAX1, JAGN1, PSTPIP1, RAB27A, SAMD9, SBDS, SLC37A4, STK4, TCIRG1, TCN2, USB1, VPS13B, VPS45, WAS
